Paper: PMC11263607
Source: Rummagene, which extracts columns of genes from supplementary tables. Genes are given as human symbols even where the study used another organism, and not in the table's order.

Column: 41467_2024_50441_MOESM1_ESM.pdf-6-myCAFs
Genes (7): ACTA2, HOPX, MMP11, MYH11, PDGFRB, POSTN, TAGLN

Column: 41467_2024_50441_MOESM1_ESM.pdf-6-iCAFs
Genes (14): C3, CCL2, CFD, CLU, CXCL12, CXCL2, EMP1, HAS1, IL6, KLF4, LMNA, PDGFRA, PLA2G2A, PTGDS

Column: 41467_2024_50441_MOESM1_ESM.pdf-6-apCAFs
Genes (9): APOE, CALCA, CCL2, CD74, CLU, HLA-DRA, KRT19, MSLN, SLPI

Column: 41467_2024_50441_MOESM1_ESM.pdf-7-Senescence_Markers
Genes (5): CDKN1A, CDKN1B, CDKN2A, CDKN2B, SERPINE1

Column: 41467_2024_50441_MOESM1_ESM.pdf-12-mouse
Genes (9): B2M, C3, CSF1, CXCL10, CXCL2, GAPDH, GDF15, IL6, SULF2

Column: 41467_2024_50441_MOESM1_ESM.pdf-13-human
Genes (14): B2M, C3, CCL2, CSF1, CXCL10, CXCL2, GAPDH, GDF15, HLA-A, IL15, IL6, SULF2, TIMP1, TIMP2
